Paper: PMC8098811
Source: Rummagene, which extracts columns of genes from supplementary tables. Genes are given as human symbols even where the study used another organism, and not in the table's order.

Column: v1.xml-Table_2-Gene
Genes (6): ABCA10, CYYR1, GRID1, MBOAT2, NTNG2, SYNE2

Column: v1.xml-Table_2-Near_gene
Genes (8): ABCA10, CYSLTR2, CYYR1, GRID1, KIDINS220, NR4A2, NTNG2, SYNE2
